Paper: PMC8100479
Source: Rummagene, which extracts columns of genes from supplementary tables. Genes are given as human symbols even where the study used another organism, and not in the table's order.

Column: ajas-20-0237.nxml--Gene_symbol
Caption: 2. The top 20 DEGs (10 up-regulated and 10 down-regulated genes) are listed in **Table 3**  Detailed information of the top 20 most differentially expressed genes responsible for different brown eggshell colorSERAFRSAD2uncharacterizedTRPC5RNF17SBDSLFCGBPCERKLMIR193BRPE65HBAACCR9MUC6MIR126TERTCYSLTR1GLRA2
Genes (10): RPE65, CERKL, MUC6, CCR9, TRPC5, FCGBP, RNF17, CYSLTR1, RSAD2, TERT
